Paper: PMC11932258
Source: Rummagene, which extracts columns of genes from supplementary tables. Genes are given as human symbols even where the study used another organism, and not in the table's order.

Column: mps-08-00027.nxml-Table_3-Gene
Genes (8): ABCB1 ABCC2 CYP2J2 CYP3A4 KCNJ11 NR1I2 POR SUMO4
